Gene lists read by software from the paper's tables and supplementary files (Rummagene). Names were converted to human gene symbols, whatever the organism studied; row order is not kept.

Genes (2054): A1BG, A2M, AAK1, ABCA1, ABCD4, ABCF1, ABHD10, ABHD16A, ABHD2, ABI1, ABI2, ACAT2, ACIN1, ACLY, ACO1, ACSM3, ACTA2, ACTG1, ACTN1, ACTN4, ADAD1, ADAM10, ADAM17, ADAR, ADD3, ADIRF, ADNP, ADSS1, AEBP2, AFAP1L1, AFF1, AGFG1, AGO3, AHCTF1, AHCYL1, AHNAK, AHR, AIMP1, AK3, AKAP10, AKAP12, AKAP13, AKAP9, AKIRIN1, AKNA, AKT3, ALCAM, ALDH2, ALDOA, ALPK1, AMIGO2, ANAPC11, ANAPC16, ANGEL2, ANGPTL2, ANK3, ANKH, ANKHD1, ANKIB1, ANKLE2, ANKRD11, ANKRD17, ANKRD26, ANKRD37, ANKRD44, ANP32A, ANTXR1, ANTXR2, ANXA2, ANXA5, ANXA6, ANXA7, AP1S1, AP2A2, AP2B1, AP2M1, AP3B1, AP3D1, APC, APLP2, APMAP, APOL1, APP, AQR, AR, ARAP3, ARF4, ARF5, ARFGEF1, ARGLU1, ARHGAP18, ARHGAP21, ARHGAP30, ARHGAP5, ARHGAP6, ARHGEF40, ARID1A, ARID1B, ARID2, ARID4A, ARID4B, ARID5A, ARID5B, ARIH1, ARL2, ARL2BP, ARL4A, ARMC8, ARPC1A, ARPC2, ARPC3, ARPC4, ARPC5, ARPC5L, ARRDC3, ASAH1, ASAP1, ASCC3, ASH1L, ASXL2, ATAD2B, ATF1, ATF4, ATF7, ATF7IP, ATG12, ATG5, ATN1, ATP11A, ATP1B3, ATP2B1, ATP5F1A, ATP5F1D, ATP5F1E, ATP5MC2, ATP5MF, ATP5MK, ATP5PB, ATP5PF, ATP6V0D1, ATP6V1D, ATP6V1E1, ATPAF1, ATRX, ATXN2, ATXN3, AUTS2, B4GALT5, BACE1, BACE2, BAG2, BAG6, BAX, BAZ1A, BAZ1B, BAZ2A, BAZ2B, BBX, BCL2A1, BCL3, BCL6, BCLAF1, BDP1, BET1L, BEX3, BEX4, BHLHE40, BICD1, BID, BIN2, BLOC1S6, BLTP2, BMI1, BMPR2, BMS1, BNC2, BNIP3, BOD1L1, BPTF, BRCC3, BRD1, BRD10, BRD3, BRD4, BRD7, BRI3, BRK1, BRWD3, BTBD1, BUD23, BZW1, BZW2, C11orf58, C19orf53, C1orf54, C22orf39, C3, C3orf38, C5orf47, C6orf62, C8orf33, C9orf78, CA11, CA9, CAB39, CACNA2D1, CACYBP, CALCOCO1, CALCRL, CALD1, CALM1, CAMK2N1, CAMSAP2, CAMTA1, CAMTA2, CANX, CAPN2, CAPN3, CAPRIN1, CAPRIN2, CAPZA1, CARMIL1, CASK, CASP6, CASP8, CASP8AP2, CBL, CBLB, CBX1, CBX3, CBX5, CCAR1, CCDC107, CCDC186, CCDC50, CCDC6, CCDC66, CCDC80, CCDC82, CCDC88A, CCDC88C, CCDC91, CCL14, CCNB1IP1, CCND1, CCND2, CCNL1, CCT6A, CD164, CD248, CD34, CD84, CD9, CDC16, CDC40, CDC42, CDC42BPA, CDC42BPB, CDC42SE1, CDC50A, CDC5L, CDC73, CDCP1, CDH11, CDK12, CDK13, CDK14, CDK17, CDK4, CDK5RAP1, CDK9, CDKN1B, CDKN1C, CDS2, CELF1, CENPB, CENPC, CEP126, CEP164, CEP290, CEP350, CEP63, CEP68, CEP85L, CETN2, CETN3, CFDP1, CFLAR, CGAS, CHCHD2, CHCHD5, CHD1, CHD3, CHD4, CHD6, CHD8, CHERP, CHM, CHML, CHMP2B, CHMP3, CHMP4A, CHMP4B, CHPF2, CHPT1, CHST15, CIAO2B, CIB1, CISD3, CITED1, CITED4, CKAP2, CKAP4, CKMT2, CKS1B, CLASP2, CLEC2B, CLIP1, CLK1, CLMB, CLNS1A, CLOCK, CLPX, CLSTN2, CLTA, CLTC, CLU, CMYA5, CNBP, CNEP1R1, CNIH1, CNOT11, CNOT6L, CNOT7, CNTLN, COL14A1, COL15A1, COL1A1, COL3A1, COL4A1, COL4A2, COL5A1, COL6A1, COL6A3, COMMD6, COMT, COPA, COPB2, COPRS, COPS6, COPS9, COQ10B, COQ7, CORO1C, COX17, COX20, COX6B1, COX6C, COX7A2, COX7A2L, COX7B, COX7C, CPNE1, CPNE3, CPSF2, CPXM1, CREB1, CREB3L2, CREBBP, CREBRF, CREBZF, CREM, CRIP1, CRK, CRLS1, CRTAP, CSAD, CSNK1D, CSNK1E, CSNK2A2, CSNK2B, CSTF3, CTCF, CTDNEP1, CTNNA1, CTNNAL1, CTNND1, CTSA, CTSC, CTSK, CTSL, CTSZ, CUL1, CUL3, CUL4A, CWC27, CXCL12, CXCR3, CXCR4, CYB5B, CYP1B1, CYP20A1, CYP2R1, DAAM1, DAD1, DAPK3, DAXX, DAZAP2, DBN1, DBNDD2, DBNL, DCAF7, DCAF8, DCN, DCTN1, DCTN4, DCUN1D1, DCUN1D4, DDA1, DDHD1, DDIT4, DDIT4L, DDT, DDX1, DDX18, DDX21, DDX39B, DDX3X, DDX46, DDX5, DDX52, DEK, DEMA1, DENND11, DENND2D, DGKD, DGKH, DGKZ, DHPS, DHRS4, DHX29, DHX32, DHX36, DHX40, DHX9, DICER1, DIPK2A, DIS3, DKC1, DLK1, DMAC2L, DMTF1, DNAJA1, DNAJA2, DNAJA4, DNAJB11, DNAJC10, DNAJC2, DNAJC7, DNAJC8, DNAJC9, DNMT1, DNPEP, DOC2B, DOCK1, DOK2, DPM3, DPPA5, DPY19L4, DPYD, DPYSL2, DPYSL3, DRAP1, DRG1, DSE, DSG2, DSP, DST, DTX3L, DUSP12, DUSP16, DUSP2, DUSP23, DVL3, DYM, DYNC1H1, DYNC1I2, DYNC1LI2, DYNLL2, DYRK1A, DZIP1, EBAG9, EBF1, EBPL, ECHS1, EDNRA, EEA1, EEF2, EEIG2, EFCAB10, EFCAB14, EFNB1, EGFL7, EGFL8, EHMT1, EHMT2, EIF1AX, EIF2A, EIF2AK1, EIF2AK2, EIF2AK4, EIF3A, EIF3I, EIF3J, EIF3L, EIF3M, EIF4E2, EIF4E3, EIF4G1, EIF4G2, EIF4G3, EIF5A, EIF5B, ELAVL2, ELF2, ELK4, ELOA, ELOC, EMB, EMC6, EMC9, EMD, EML2, EML4, EMP2, ENAH, ENDOD1, ENG, ENTPD1, EP300, EPAS1, EPB41L2, EPB41L3, EPC2, EPM2AIP1, EPS15, ERAP2, ERBIN, ERC1, ERCC1, ERCC6L2, ERGIC2, ERGIC3, ERH, ERLIN2, ESAM, ESF1, ESRP1, ETFB, ETS1, EVI5, EXOC1, EXOC5, EXOSC6, EXTL2, F8, FADS2, FAM111A, FAM120A, FAM133B, FAM13A, FAM13C, FAM162A, FAM167A, FAM199X, FAM216A, FAM234A, FAM89B, FASTKD2, FAT1, FBLN1, FBLN2, FBXO11, FBXO22, FBXO9, FBXW4, FHL3, FIBCD1, FILIP1L, FIP1L1, FKBP10, FKBP15, FKBP1A, FKBP2, FKBP5, FLCN, FLRT2, FMNL3, FMR1, FN1, FNBP1, FNDC3A, FNDC3B, FOXJ3, FOXL2, FOXN3, FOXO1, FOXO3, FOXP1, FRG1, FRMD4A, FRYL, FSCN1, FUBP1, FUNDC1, FUNDC2, FUS, FUT8, FXR1, FYN, FYRD1, FZD3, G3BP1, GABARAP, GALE, GALNT1, GALNT10, GALNT11, GAPDH, GAPVD1, GARRE1, GART, GATAD1, GATAD2B, GBP2, GBP4, GCC2, GDE1, GDF11, GDI1, GFM1, GFRA2, GGA2, GGPS1, GID8, GIGYF2, GIMAP4, GIT1, GLG1, GLI3, GLIPR1, GLT8D1, GLUD1, GLUL, GLYR1, GMCL1, GMPR, GMPS, GNAQ, GNB4, GNG5, GNL1, GNL3L, GNPAT, GNPNAT1, GOLGA2, GOLGA3, GOLGA4, GOLGA8A, GOLGB1, GOLIM4, GOLM1, GOLPH3, GOPC, GPATCH2, GPATCH2L, GPATCH4, GPATCH8, GPC6, GPM6A, GPM6B, GPRC5B, GPRC5C, GPRIN3, GPS2, GRAMD1A, GREB1, GRINA, GRIPAP1, GRK5, GRN, GSAP, GSK3B, GSPT1, GSPT2, GSS, GSTM3, GTF2B, GTF2F1, GTF2H3, GTF2I, GTF3C6, GTPBP6, GXYLT1, GYPC, H1-2, H2AC11, H2AC19, H2AC20, H2AZ1, H3-3B, H4C3, H6PD, HACD3, HADHB, HBS1L, HCFC2, HDAC1, HDAC2, HDAC7, HDAC8, HDAC9, HDGF, HDGFL2, HDGFL3, HDLBP, HEBP1, HECTD1, HELZ, HERC1, HERC5, HES4, HEXIM1, HGF, HGSNAT, HIC1, HIGD1A, HINT1, HIPK1, HIPK2, HK1, HLA-A, HLA-DPB1, HLA-DQB1, HLA-DRA, HMGB1, HMGN2, HMGN3, HMGXB3, HMOX2, HNRNPA2B1, HNRNPA3, HNRNPD, HNRNPH1, HNRNPH3, HNRNPM, HNRNPR, HNRNPU, HNRNPUL1, HNRNPUL2, HOMER3, HOOK3, HPF1, HPS3, HS2ST1, HSD17B12, HSD17B4, HSP90AA1, HSPA4, HSPB6, HSPH1, HTATSF1, HUWE1, HYOU1, IARS2, ICAM1, ICE2, ID2, IDH1, IER2, IER3, IER3IP1, IER5, IER5L, IFI16, IFI27, IFI6, IFITM1, IFITM2, IFT25, IFT74, IFTAP, IGF2R, IGFBP2, IGFBP5, IK, IKZF3, IL13RA1, IL32, IL33, IL7R, INF2, ING2, INHA, INPP5F, INTS6, IPO7, IRF1, IRF2BP2, IRF2BPL, ISCA2, ISG15, ISLR, ISY1, ITFG2, ITGA1, ITGA11, ITGA4, ITGAE, ITGAL, ITGAV, ITM2C, ITPR1, ITPR2, ITPRIPL2, ITSN2, IVD, IWS1, JAGN1, JCAD, JMJD1C, JMY, JPH4, JUNB, JUND, KALRN, KANK2, KAT6A, KAT6B, KAT7, KAT8, KDM1A, KDM1B, KDM2A, KDM5A, KDM5B, KDM6B, KHSRP, KIAA0232, KIAA0586, KIAA1143, KIF1B, KIF1C, KIF3B, KIF5B, KIFBP, KIRREL1, KLC1, KLF3, KLF4, KLHDC8B, KLHL24, KLHL28, KLHL5, KLHL9, KMT2A, KMT2C, KMT5B, KNOP1, KPNA3, KPNA4, KPNA5, KPNA6, KPNB1, KRIT1, KRR1, KRT19, L3MBTL3, LAMA2, LAMA4, LAMB1, LAMC1, LAMTOR3, LAP3, LARP1, LARP4, LARP7, LASP1, LAYN, LDB2, LDHB, LENG8, LEO1, LHFPL6, LIMA1, LMO4, LMOD1, LMOD3, LOXL2, LPP, LRP1, LRP10, LRP6, LRRC17, LRRC8A, LSG1, LSM1, LSM14A, LSM3, LSM6, LSM7, LSP1, LTA4H, LTBP3, LTV1, LUC7L3, LUM, LUZP1, LY96, LYAR, LYPLA2, LYSMD2, LYSMD3, MACF1, MACROH2A1, MAF, MAFG, MAGEB2, MAGEF1, MAGOHB, MAGT1, MAN1A1, MAN1A2, MAP1A, MAP1B, MAP3K1, MAP3K3, MAP3K5, MAP4, MAP4K4, MAP4K5, MAP7D1, MAPK1, MAPK10, MAPK4, MAPKAP1, MAPRE1, MARCHF1, MARCHF7, MARCKS, MARCKSL1, MARF1, MARK3, MAT2A, MATK, MATN2, MAX, MBD2, MBD3, MBD4, MBNL1, MCC, MCF2L, MCFD2, MCL1, MCTP1, MCTS1, MCUB, MDM2, MDM4, MED1, MED13, MED13L, MED16, MED29, MEF2C, MESD, METAP2, METTL18, MFAP1, MFGE8, MGAT1, MGLL, MICU1, MIF, MKRN1, MLEC, MLLT6, MLX, MLXIP, MMD, MMP1, MMP14, MNAT1, MNT, MOB2, MOCS2, MON2, MORC3, MORC4, MORF4L2, MOSMO, MPDZ, MPHOSPH10, MRC1, MRC2, MRFAP1L1, MRNIP, MRPL1, MRPL22, MRPL33, MRPL38, MRPL42, MRPL46, MRPL55, MRPS10, MRPS6, MRRF, MRTFB, MSH6, MSI2, MSL1, MSN, MT-ATP6, MT-CO1, MT-CO3, MT-CYB, MT-ND1, MT-ND3, MT-ND4L, MT-ND5, MT-ND6, MT1X, MT2A, MTERF2, MTF2, MTHFR, MTLN, MTPAP, MTPN, MTR, MTREX, MVP, MX1, MYCBP2, MYDGF, MYH10, MYH11, MYH9, MYLIP, MYLK, MYO10, MYO1B, MYO1C, MYO9A, N4BP1, N4BP3, NAA15, NAA35, NAA38, NACA, NAP1L1, NAP1L4, NAPG, NARF, NARS1, NASP, NAV1, NBEAL1, NBN, NCAM1, NCBP2, NCBP3, NCK1, NCKAP1, NCKAP5L, NCOA1, NCOA4, NCOA6, NCOR1, NDN, NDNF, NDRG2, NDST1, NDUFA1, NDUFA10, NDUFA2, NDUFA3, NDUFA8, NDUFAB1, NDUFAF2, NDUFB4, NDUFB9, NDUFC1, NDUFS1, NDUFS2, NDUFS3, NDUFS4, NDUFS5, NDUFS8, NDUFV3, NECAB1, NES, NF1, NFAT5, NFATC2IP, NFE2L1, NFIA, NFIB, NFIX, NFKB1, NIBAN1, NIBAN2, NID1, NID2, NIN, NIPBL, NKTR, NMD3, NMT1, NOL11, NOL8, NOM1, NONO, NOP10, NOP56, NOTCH2, NOVA2, NQO1, NR1D2, NR2F2, NR3C1, NRCAM, NRDC, NRIP1, NRP1, NSD1, NSL1, NSRP1, NT5C2, NT5C3A, NUCKS1, NUCLEOLIN, NUDT21, NUDT3, NUDT4, NUDT5, NUFIP1, NUFIP2, NUMA1, NUMB, NUP42, NUP50, NUTF2, NXT1, OAZ2, OCIAD2, ODC1, ODF2L, OGN, OOEP, OPTN, OS9, OSBP, OSBPL1A, OSBPL6, OSER1, OSR2, OST4, OTUD3, P2RY10, PABIR3, PAF1, PAFAH1B1, PAFAH1B2, PALLD, PALM2AKAP2, PALMD, PAM16, PANK3, PAPOLA, PARP1, PARP14, PARP9, PARVA, PAWR, PAXX, PBRM1, PBX1, PBX3, PBXIP1, PCBP1, PCDH17, PCF11, PCGF5, PCIF1, PCM1, PCNX1, PCNX4, PCSK7, PDAP1, PDCD4, PDCD6IP, PDHB, PDIA4, PDLIM1, PDLIM7, PDS5A, PDS5B, PDZD2, PDZD8, PEG10, PEG3, PFDN2, PFDN4, PFDN6, PGRMC2, PHACTR2, PHACTR4, PHB1, PHF20L1, PHF21A, PHF23, PHIP, PHLDA1, PHLDA2, PHLDB1, PHLDB2, PI4KB, PIGM, PIK3CA, PIK3R1, PINK1, PIP4P1, PIP4P2, PIP5K1A, PITHD1, PITPNB, PIWIL3, PJA2, PKD2, PKIA, PKM, PKP4, PLAGL1, PLAUR, PLBD2, PLCXD3, PLD1, PLD3, PLEKHA3, PLEKHA4, PLEKHA5, PLEKHB2, PLEKHH2, PLEKHM2, PLEKHO1, PLIN2, PLIN5, PLPP3, PLS3, PLXNA3, PNISR, PNN, PNRC2, POGZ, POLD3, POLH, POLI, POLK, POLR1D, POLR2A, POLR2F, POLR2G, POLR2I, POLR2J, POLR2J3, POM121, POM121C, POP4, POR, PPDPF, PPHLN1, PPIG, PPIL3, PPM1G, PPP1CA, PPP1R12A, PPP1R12B, PPP1R13B, PPP1R3A, PPP2CB, PPP2R5E, PPP3CB, PPP4C, PPP4R1, PPP4R2, PPP4R3A, PPP6R1, PRAF2, PRCP, PRDM2, PRDX5, PRELP, PRF1, PRH1, PRKACB, PRKAR2A, PRKAR2B, PRKCI, PRKCSH, PRMT2, PRNP, PROS1, PRP4K, PRPF38B, PRPF40A, PRPSAP1, PRR14L, PRRC1, PRRC2B, PRRC2C, PRRX1, PRXL2A, PSD3, PSMA1, PSMB10, PSMB2, PSMC1, PSMD1, PSMD10, PSMD14, PSMD2, PSMD4, PSME1, PSME3IP1, PTBP2, PTER, PTGR3, PTMA, PTOV1, PTP4A2, PTPDC1, PTPMT1, PTPN1, PTPN12, PTPRE, PTPRG, PTS, PTTG1, PUM1, PUM2, PUM3, PURA, PURB, PWWP3A, PWWP3B, PXDN, PYURF, QKI, QSER1, QTRT2, R3HDM1, RAB11A, RAB11B, RAB11FIP2, RAB12, RAB14, RAB1B, RAB22A, RAB2B, RAB31, RAB7A, RAB8A, RABEP1, RABGAP1, RABL6, RAD21, RAD23A, RAD50, RAI14, RALBP1, RALGAPA1, RAP1GDS1, RAP2B, RARS1, RASA3, RASAL2, RASGRP3, RASSF3, RASSF8, RB1CC1, RBBP4, RBBP6, RBFOX2, RBIS, RBM12, RBM12B, RBM23, RBM25, RBM26, RBM27, RBM3, RBM33, RBM4, RBM46, RBMS1, RBMS2, RBMS3, RBMX, RBPMS, RC3H1, RCC1L, RCN1, RCOR1, RCOR3, RDH14, RDX, RECQL, REEP3, REL, RERE, RESF1, REST, REV3L, REXO4, RHEB, RHOB, RHOC, RHOG, RICTOR, RIF1, RIGI, RIOK1, RIT1, RLF, RLIM, RNASE1, RNASE4, RNASEK, RND3, RNF11, RNF111, RNF141, RNF213, RNF214, RNMT, RO60, ROCK1, ROCK2, ROMO1, RORA, RP9, RPA3, RPAIN, RPAP2, RPAP3, RPL10A, RPL11, RPL13A, RPL14, RPL18, RPL18A, RPL19, RPL22, RPL22L1, RPL23, RPL26, RPL27A, RPL28, RPL29, RPL30, RPL31, RPL32, RPL34, RPL35, RPL35A, RPL36, RPL36A, RPL37, RPL39, RPL7, RPL7A, RPL8, RPLP0, RPLP1, RPP30, RPS10, RPS11, RPS12, RPS13, RPS15, RPS15A, RPS17, RPS18, RPS19, RPS19BP1, RPS20, RPS21, RPS23, RPS24, RPS25, RPS26, RPS27, RPS27A, RPS28, RPS29, RPS3, RPS4X, RPS5, RPS6KA3, RPS6KB1, RPS6KB2, RPS7, RPS8, RRM2B, RRP1B, RSBN1, RSF1, RSL24D1, RSRC1, RSRC2, RTF1, RTRAF, RUFY3, RUNX1, RYBP, S100A16, S100A6, SAMD1, SAMHD1, SAP30L, SAV1, SBNO1, SCAF11, SCAI, SCAMP2, SCCPDH, SCD, SCD5, SCIMP, SCO1, SDAD1, SDF2L1, SDF4, SDHC, SEC22B, SEC61A1, SEC61G, SECISBP2L, SELENOT, SELENOW, SEM1, SEMA3E, SEMA3F, SEMA4B, SEMA4C, SEMA6A, SENP6, SEPHS2, SEPTIN1, SEPTIN10, SEPTIN11, SEPTIN6, SERBP1, SERINC1, SERINC3, SERPINB8, SERPINE1, SERPING1, SERTAD1, SESN3, SET, SETBP1, SETD2, SETD5, SETD7, SETDB2, SETX, SF1, SFPQ, SFSWAP, SFT2D2, SFXN3, SGK3, SH3BGRL, SH3BGRL3, SH3BP5, SH3GL1, SH3GLB1, SH3KBP1, SH3PXD2A, SH3PXD2B, SHC1, SHFL, SINHCAF, SKA2, SKI, SKIL, SLAIN2, SLC25A24, SLC25A37, SLC2A1, SLC30A9, SLC33A1, SLC35D2, SLC35F5, SLC36A4, SLC38A1, SLC39A10, SLC39A7, SLC40A1, SLC44A1, SLC4A1AP, SLC4A7, SLC50A1, SLC5A3, SLC9A9, SLF2, SLFN5, SLIRP, SLIT3, SLK, SLMAP, SLTM, SLU7, SMAD2, SMAD9, SMAGP, SMARCA1, SMARCA2, SMARCA4, SMARCA5, SMARCC1, SMARCD1, SMC1A, SMC3, SMC4, SMCHD1, SMG6, SMG7, SMIM26, SMIM30, SMNDC1, SNAI2, SNAP23, SNAP29, SNAPC3, SNCG, SNRNP27, SNRNP40, SNRPA, SNRPB2, SNRPG, SNU13, SNX10, SNX27, SNX4, SOBP, SOCS5, SOS1, SOS2, SP100, SP3, SPAG16, SPAG9, SPARC, SPATS2L, SPCS1, SPECC1, SPECC1L, SPEN, SPIN1, SPIRE1, SPON1, SPPL3, SPRYD3, SPTAN1, SPTBN1, SPTY2D1, SQSTM1, SREK1, SRGAP1, SRGAP2B, SRM, SRPK2, SRRT, SRSF3, SRSF4, SRSF6, SRSF7, SS18L2, SSBP4, SSR3, SSRP1, STARD4, STAT1, STAT6, STC1, STIM2, STK3, STMN1, STOM, STRN, STRN3, STX12, STX16, STX4, SUCLG2, SUDS3, SUGP2, SULF2, SUPT5H, SUPT6H, SURF6, SUSD3, SUZ12, SVIL, SYNC, SYNCRIP, SYNPO, SYNPO2, SYTL3, SYTL4, SYVN1, TACC1, TACC2, TAF15, TAF1D, TAOK1, TAPBP, TARS1, TASOR, TASOR2, TAX1BP1, TBC1D1, TBC1D17, TBC1D20, TBC1D2B, TBC1D8B, TBC1D9B, TBCD, TBK1, TCAF1, TCEA1, TCEA2, TCEAL1, TCEAL2, TCEAL7, TCEAL8, TCEAL9, TCERG1, TCF12, TCF25, TCF4, TDRD1, TEAD1, TENT5A, TERF1, TERF2IP, TES, TESC, TFPI, TFRC, TGFBR2, THAP12, THEMIS, THOC1, THOC2, THOC7, THRA, THRAP3, THUMPD3, THY1, TIA1, TIAL1, TICAM2, TIFA, TIMM10, TIMP1, TJP2, TLE4, TLK1, TLK2, TM9SF3, TMA16, TMA7, TMED5, TMED9, TMEM126A, TMEM131, TMEM132A, TMEM132B, TMEM147, TMEM160, TMEM167A, TMEM245, TMEM255B, TMEM256, TMEM258, TMEM50A, TMEM59, TMEM98, TMPO, TMSB10, TMTC3, TMUB1, TMX3, TNFRSF12A, TNPO1, TNRC6B, TNS1, TOB2, TOGARAM1, TOMM5, TOMM7, TOP1, TOP2B, TOPBP1, TOPORS, TOR1A, TOR1AIP2, TP53BP2, TP53I13, TP53RK, TPD52, TPM1, TPM3, TPM4, TPP2, TPR, TPT1, TRA2A, TRAK1, TRAPPC5, TRIM24, TRIM27, TRIM33, TRIM38, TRIM4, TRIM44, TRIM56, TRIM8, TRIOBP, TRIP11, TRIP12, TRMT10A, TRMT112, TRMT5, TRPS1, TSC22D2, TSHZ1, TSHZ2, TSN, TSPAN18, TSPYL2, TSPYL5, TSSC4, TSTD2, TTC14, TTC19, TTC28, TTC3, TUBA1A, TUBA1B, TUBA1C, TUBGCP3, TUG1, TULP4, TUSC3, TWF1, TWSG1, TXLNA, TXN, TXN2, TXNDC11, TYRO3, TZMP1, U2AF2, UACA, UBA5, UBAC1, UBALD2, UBAP2L, UBE2D1, UBE2E1, UBE2G1, UBE2G2, UBE2K, UBE2Q2, UBE2R2, UBE2Z, UBE3A, UBL5, UBN1, UBN2, UBTF, UBXN2A, UBXN7, UBXN8, UCHL1, UFC1, UNC119, UPF2, UQCC2, UQCR10, UQCR11, UQCRC1, UQCRHL, UQCRQ, URI1, UROD, USO1, USP1, USP11, USP12, USP14, USP16, USP22, USP24, USP33, USP36, USP39, USP7, UTP11, UTP18, UTP3, UTRN, UVRAG, UXT, VASH1, VASN, VASP, VAV3, VCL, VDAC2, VDAC3, VEGFB, VEZT, VIRMA, VLDLR, VPS13A, VPS13D, VPS26A, VPS28, VPS35, VPS37A, VPS41, VSTM4, VTI1A, VTI1B, WAC, WAPL, WAS, WASF2, WASHC1, WBP2, WDFY1, WDR33, WDR43, WDR45B, WDR48, WDR70, WDR73, WDR82, WFDC3, WIPI2, WLS, WNK1, WSB1, WTIP, WWTR1, XAF1, XIAP, XPO1, XRCC5, YIPF4, YIPF6, YLPM1, YME1L1, YTHDF3, YWHAB, YWHAE, YWHAH, YWHAZ, YY1, ZBED5, ZBTB1, ZBTB35, ZBTB4, ZBTB41, ZC3H13, ZC3H14, ZC3H15, ZC3H18, ZC3HAV1, ZCCHC10, ZCCHC14, ZCCHC2, ZCCHC24, ZCCHC9, ZDBF2, ZEB1, ZEB2, ZFAND5, ZFAND6, ZFC3H1, ZFP36, ZFP36L1, ZFP91, ZFR, ZFX, ZFYVE16, ZHX1, ZKSCAN1, ZMYM4, ZMYM5, ZMYND11, ZMYND8, ZNF106, ZNF143, ZNF148, ZNF160, ZNF195, ZNF217, ZNF24, ZNF248, ZNF275, ZNF280D, ZNF292, ZNF3, ZNF302, ZNF322, ZNF326, ZNF37A, ZNF397, ZNF445, ZNF462, ZNF493, ZNF511, ZNF518A, ZNF518B, ZNF544, ZNF609, ZNF622, ZNF644, ZNF655, ZNF704, ZNF791, ZNF830, ZNHIT6, ZNRF1, ZRANB2, ZYG11B
Column: mmc2.xlsx-DMSOvs1000X_MEHP_DEG-Gene

Genes (10): CACNA2D1, EIF5A, FBLN2, GYPC, MT-ND3, MT-ND4L, SLC25A24, THSD7A, TIMM10, VCL
Column: mmc3.pdf-1-GENE

Paper: PMC13688040 (part 2 of 2)
